Source: Rummagene, which extracts columns of genes from supplementary tables. Genes are given as human symbols even where the study used another organism, and not in the table's order.

Genes (512): ACSL3, ADISSP, AGPAT1, AKAP12, AKAP9, AKR7A2, AKT1S1, ALDH1A3, ALYREF, ANKH, ANTKMT, APLP2, APP, ARF3, ARFGAP3, ARL3, ARPC1A, ASL, ASPSCR1, ATAD2, ATG5, ATOH8, ATP1A1, ATP1B3, ATRAID, ATRX, AUP1, AXL, B3GAT3, BACE2, BCAP29, BCL7C, BECN1, BIN1, BIN3, BLVRA, BOLA3, CACUL1, CADM1, CADM4, CALD1, CALM3, CALR, CALU, CANX, CAPNS1, CBX6, CCDC14, CCDC85B, CCN1, CCN2, CCND1, CCNL2, CD151, CD320, CD59, CD63, CD74, CD9, CD99, CDC42EP3, CDCA7L, CDK5, CDK6, CENPF, CENPM, CERS2, CFL2, CHD1, CHD4, CHID1, CHLSN, CHPF, CHPT1, CISD2, CITED4, CKB, CLPTM1, CLSPN, CMTM7, CNP, CNPY2, COL11A1, COL9A3, COPS9, CORO1C, COX14, CRELD2, CRTAP, CSRP1, CSRP2, CTDNEP1, CTHRC1, CTNNBIP1, CTSA, CTSC, CTSD, CTTN, CYBA, CYREN, CYSTM1, CYTL1, DAG1, DCTN2, DCUN1D5, DCXR, DDOST, DDX46, DEGS1, DFFA, DHFR, DIXDC1, DKK3, DNAJB11, DPM2, DRG1, DYNC2I2, EBPL, ECI1, ECM1, EFEMP1, EGLN2, EIF4A1, ELOA, EMC10, EMC7, EMILIN1, EMP2, ENAH, EPN1, ERGIC3, ERI3, ERLEC1, ERRFI1, ETFB, ETV4, EXOSC4, FABP7, FAM133B, FAM20C, FAM234A, FAM3C, FAM89B, FBXO7, FEN1, FIBP, FKBP2, FLRT3, FRMD4A, FUCA2, FXYD3, FXYD5, FXYD6, G6PC3, GALNT2, GAS7, GCSH, GGH, GNAI3, GNAS, GOLGA4, GOLIM4, GPAA1, GPAT3, GPI, GPN3, GPX8, GRINA, GSTK1, H1-10, H4C3, HDDC2, HDHD5, HELLS, HEXB, HIVEP3, HLA-A, HLA-DPA1, HLA-DPB1, HLA-DRA, HLA-DRB1, HM13, HMG20B, HNRNPAB, HNRNPD, HOXB8, HOXB9, HSF1, HSP90B1, HSPA9, HYAL2, IFT20, IGFBP3, IGFBP5, IGFBP7, IL11, ILF3, IMP3, IQGAP1, IRAK1, ITGA6, ITGB5, ITM2C, ITPRID2, JMJD8, KCNMA1, KCNN4, KDELR1, KDSR, KEAP1, KLHDC3, KPNB1, KTN1, LAPTM4B, LARP1, LMAN1, LMAN2, LMF2, LOXL3, LOXL4, LRPAP1, LSM4, LTBR, LY6E, MAP7D3, MAX, MBOAT7, MCM5, MEA1, METRN, MFGE8, MFSD12, MGAT4B, MGP, MIA, MLEC, MLST8, MMP2, MOB4, MOSMO, MRM2, MRPL23, MRPL28, MRPL39, MRPL4, MRPL43, MRPL52, MRPL55, MRPS16, MRPS26, MSI2, MT-ATP6, MT-CO1, MT-CO2, MT-CO3, MT-CYB, MT-ND1, MT-ND2, MT-ND3, MT-ND4, MT-ND4L, MT-ND5, MT-ND6, MTCH1, MYBL2, MYH10, NAMPT, NCAPH, NDFIP1, NDUFA2, NDUFB8, NECTIN3, NENF, NF2, NFE2L3, NGFR, NIPSNAP1, NOP16, NRM, NRP2, NT5C, NTPCR, NUBP2, NUCB1, NUDT4, OAF, ORMDL1, ORMDL2, OXLD1, P3H1, P3H3, P3H4, P4HB, PAQR4, PCBP1, PCOLCE, PDIA3, PDIA4, PDIA6, PDZD11, PERP, PGRMC1, PHF14, PHF5A, PIGC, PIN1, PKIG, PKNOX1, PLAT, PLAUR, PLEC, PLOD1, PLOD3, PLP1, PLPP2, PMP22, PNKD, PNN, POLDIP2, POLR2J3, POP5, PPIB, PPP5C, PPT1, PRPF31, PRR7, PRRC2C, PRSS23, PRSS33, PSMA5, PSMD3, PSMG1, PTN, PTPN12, PTPRS, PTPRZ1, PTTG1IP, PXYLP1, RAB34, RAB5IF, RAC3, RAMP1, RCC1, RCN1, RCN2, REEP5, RER1, REXO4, RFC5, RNASEH2A, RNF187, RNF26, RPA1, RPA3, RPF2, RPN1, RPN2, RPS19BP1, RRP1B, RRP36, RUVBL2, S100B, SARAF, SAV1, SCCPDH, SDF4, SEC61A1, SEC62, SEMA3B, SERPINE1, SERPINE2, SERPINH1, SFRP1, SGSM3, SGTA, SH3GL1, SHISA4, SIGMAR1, SIVA1, SLBP, SLC14A1, SLC1A5, SLC20A1, SLC25A13, SLC26A2, SLC29A1, SLC2A1, SLC35B2, SLC35H1, SLC39A1, SLC39A3, SLC39A7, SLC5A3, SLC5A6, SLC7A11, SLTM, SMARCA4, SMARCB1, SMIM10L1, SMIM15, SNAP47, SNRNP25, SNRPB2, SNRPN, SNX10, SNX24, SORD, SOX10, SOX11, SOX2, SPARC, SPATS2, SPCS1, SPP1, SRPRA, SRPRB, SRPX, SRRM2, SSNA1, SSR2, SSR4, ST3GAL4, ST3GAL5, ST8SIA5, STIM2, STRA6, STUB1, STX8, SURF4, SVIL, SVIP, SYNGR1, SYPL1, TAF10, TAGLN3, TEX264, TFAP2C, TFPI, TFPI2, TGFBI, TGOLN2, THBS2, THRAP3, THY1, TIMP3, TINAGL1, TK1, TLCD1, TMCO1, TMED10, TMED9, TMEM106B, TMEM106C, TMEM109, TMEM147, TMEM14B, TMEM158, TMEM160, TMEM167A, TMEM179B, TMEM183A, TMEM203, TMEM59, TMEM9, TMEM98, TMX1, TMX2, TMX4, TNFRSF21, TNRC6B, TOMM40, TOMM5, TRAF1, TRAF4, TRAF7, TRIB3, TRIOBP, TRPV4, TSEN34, TSPAN13, TSPAN14, TSPAN3, TTLL12, TUBB2A, TUBB2B, TXNDC12, TYMS, U2SURP, UBE2D4, UBE2F, UBE2T, UBL7, UFD1, UGP2, UNC50, UNK, UQCC3, UQCC5, UXS1, VCAN, VKORC1, VMP1, VPS25, WDR54, XXYLT1, YIPF3, ZBED11, ZDHHC12, ZFP36L2, ZFR, ZNF580, ZWINT
Column: jciinsight-9-171821-s099.xlsx-CC_vs_CTRL_MelanomaI_DE-Unnamed_0

Genes (20): CCL2, DLL1, DLL3, DLL4, FZD1, FZD10, FZD2, FZD3, FZD4, FZD5, FZD6, FZD7, FZD8, FZD9, HES1, HEY1, IL32, JAG1, JAG2, WNT5B
Column: jciinsight-9-171821-s101.xlsx-Sheet1-Primer

Paper: PMC10906450 (part 4 of 4)
